Paper: PMC4542100
Gene lists read by software from the paper's tables and supplementary files (Rummagene). Names were converted to human gene symbols, whatever the organism studied; row order is not kept.

Column: 12862_2015_Article_433.pdf-2-Unnamed_1
Genes (8): BAG6, C6orf47, CLIC1, GPANK1, MSH5, PRB3, PSMD1, RPS5
